Source: Rummagene, which extracts columns of genes from supplementary tables. Genes are given as human symbols even where the study used another organism, and not in the table's order.

Genes (8): CARD11 MALT1 RBCK1 RNF31 SHARPIN SPATA2 TNFAIP3 TRAF6
Column: 41467_2025_65879_MOESM1_ESM.pdf-2-BCL10

Paper: PMC12602705
